Gene lists read by software from the paper's tables and supplementary files (Rummagene). Names were converted to human gene symbols, whatever the organism studied; row order is not kept.

Genes (6): C11orf16, CNMD, EFCAB6, PER2, ZP2, ZP3
Column: 12864_2022_Article_8699.nxml--Gene_Name
Caption: and quantified by isobaric tags for relative and absolute quantitation (iTRAQ) proteomics, of which **2**  Top 15 downregulated proteins in pubertal compared to pre-pubertal goat ovariesC11orf16EFCAB6CNMDPER2ZP2ZP3LOC108635821

Paper: PMC9281040
